Paper: PMC6193938
Source: Rummagene, which extracts columns of genes from supplementary tables. Genes are given as human symbols even where the study used another organism, and not in the table's order.

Column: 41598_2018_33453_MOESM2_ESM.xlsx-Supplemental_Table_S1-Enzyme
Caption: Supplemental Table **1**  Supplemental Table 1
Genes (5): ATIC, MTHFD1, MTHFD2, MTHFD2L, SHMT1

Column: 41598_2018_33453_MOESM3_ESM.xlsx-Kinase_Selectivity-Table_S2_Overall_selectivity_profile_of_LSN3213128_in_protein_kinase_CEREP_assays
Caption: LSN3**2**  Supplemental Table 2
Genes (69): ACVR1B, AKT1, AKT3, ALK, AURKA, AXL, CDK1, CDK2, CDK4, CDK7, CHEK1, CHEK2, CSF1R, DDR2, DYRK2, EGFR, EPHA3, EPHA5, EPHB1, EPHB2, ERBB2, FER, FGFR1, FGFR3, FGFR4, FGR, FLT1, FLT3, FLT4, HIPK2, IGF1R, IRAK1, IRAK4, JAK1, JAK3, KIT, LCK, LIMK1, MAP3K9, MAPK1, MAPK10, MAPK3, MAPKAPK5, MET, MKNK2, MST1R, MUSK, NEK2, NTRK1, NTRK2, PDK1, PIM1, PLK3, PTK2, PTK2B, PTK6, ROCK1, ROCK2, RPS6KA1, RPS6KA2, SGK1, STK17A, STK33, TBK1, TNK1, TNK2, TTK, TYK2, WEE1
